Paper: PMC12095776 (part 1 of 2)
Gene lists read by software from the paper's tables and supplementary files (Rummagene). Names were converted to human gene symbols, whatever the organism studied; row order is not kept.

Column: 41467_2025_60084_MOESM7_ESM.xlsx-Tabelle1-Supplementary_Data_5_Significant_RNA_and_protein_changes_in_THP1_MФ_upon_lncRNA_knockdown
Genes (213): RUNX3, ECM1, HUWE1, NUP210, HNRNPA3, SQOR, HEXB, SERPINB1, SACM1L, CYP2S1, SDHB, MMP9, NRP1, PDLIM7, RASAL2, BASP1, HK2, NCKAP1L, CPNE1, RPL38, GGH, XIRP1, CDC5L, DGKZ, CTSB, NOP10, TBL2, CTSC, MARCKS, NQO1, TMED9, CPT1A, NPM3, ICAM1, SNRPD1, CD40, ITPRIP, RGCC, SLIRP, DCK, CRTAP, SNRPD3, CD36, NT5E, ADAR, SNAPIN, C12orf57, CRABP2, PKM, LYAR, TOR1AIP1, NOLC1, YBX3, TGM2, EBNA1BP2, ARHGAP18, PSMG1, DDX21, APBB1IP, DOK3, GPC4, CAPN2, SF3B1, ITGB1, CNN2, DDX17, CTNND1, GTPBP4, ATP1B3, DENND3, GAMT, SRPRA, NUP35, IL4I1, ANXA6, PTGS1, B3GAT3, MRPL22, SNRNP70, PRDX1, DDX50, HPCAL1, COA6, GNS, DOK1, NADK2, MYDGF, TMX1, HNRNPU, KPNA2, AK1, PLEC, BRIX1, DOCK5, STMN1, SLC4A7, VIM, EIF5B, GIMAP8, NAMPT, RAB7B, PRDX3, FH, ALDH1B1, LIPA, SIRPA, CDK1, IGFBP3, RPS21, TSPYL5, RPL12, MMS19, MAFF, BLVRA, NCSTN, GCLC, NBN, TXN, FN1, H2AC21, OGT, PIP4K2A, ILF2, MCM6, LPL, VCP, CYB5R1, ARRB2, HTATSF1, ZNG1A, EIF4A3, LSM6, PEA15, GRN, GAPDH, CEMIP, STX4, BAG3, KYNU, TMT1A, SERPINB6, GBP5, RRAD, NOP56, ATP2B1, CHI3L1, GGT1, NFKB1, LBR, EIF4G2, MRPL3, HSPA9, NRAS, CARD9, MKI67, SIAE, PLD3, WDR26, ERGIC2, CTSL, CTSA, TMEM201, COA7, REL, NSUN2, NES, GDF15, ANXA1, CAPG, ACADVL, CDC123, ACSL1, MGST3, CBX5, PPP3CA, PPIF, SCCPDH, SERPINH1, NHP2, LAT2, CELF1, FASTKD4, ELOB, PLA2G15, GSTO1, CYCS, RRP1B, LGALS3, AK4, ASAH1, STK38L, RPS27, ARMCX3, FUBP3, ACP2, TTC39B, TGFBI, ROMO1, LMNA, HNRNPF, HSPA8, HDDC2, GNAS, SDHA, LMNB1, A2M, TM9SF2, POGLUT1, PDHB, SLC38A2, AKAP8L, YBX1, TIAL1

Column: 41467_2025_60084_MOESM7_ESM.xlsx-Tabelle1-Unnamed_1
Genes (211): FUBP3, NRP1, GBP5, NRAS, ARRB2, STMN1, RUNX3, LIPA, GRN, NPM3, RPS27, A2M, TM9SF2, RPS21, EIF4A3, PLA2G15, APBB1IP, PPP3CA, MARCKS, NCSTN, LBR, NAMPT, PTGS1, VCP, NES, CEMIP, LGALS3, SNRPD3, SRPRA, DOCK5, LPL, MCM6, EBNA1BP2, KYNU, RGCC, HK2, SNRPD1, SF3B1, FH, NUP35, ARHGAP18, GCLC, PDHB, SLIRP, VIM, SLC4A7, PRDX3, NQO1, NHP2, CDC5L, H2AC21, SLC38A2, CTSL, PDLIM7, NOP10, GGH, COA7, PPIF, GIMAP8, CRABP2, SIAE, COA6, BRIX1, EIF5B, ANXA6, MAFF, FN1, GNAS, ATP2B1, RAB7B, HPCAL1, XIRP1, GDF15, MGST3, C12orf57, ILF2, CAPN2, YBX1, EIF4G2, DDX50, NUP210, CTNND1, PRDX1, CTSA, CELF1, GSTO1, CHI3L1, TOR1AIP1, IGFBP3, ARMCX3, YBX3, HDDC2, TMEM201, CYB5R1, DCK, ROMO1, NFKB1, SERPINB1, TGFBI, STK38L, GTPBP4, PLEC, AK1, SQOR, HTATSF1, HUWE1, NOLC1, DOK3, LYAR, LMNB1, MKI67, SERPINH1, HNRNPF, ERGIC2, CPT1A, HSPA9, RASAL2, SNAPIN, MRPL3, PEA15, TTC39B, CTSC, TGM2, REL, SERPINB6, CD36, CYP2S1, HSPA8, GPC4, NOP56, ECM1, LAT2, KPNA2, FASTKD4, CTSB, CAPG, TMED9, GAPDH, CPNE1, MRPL22, SDHB, BASP1, AKAP8L, ACADVL, ICAM1, CNN2, CDC123, TIAL1, MMP9, TSPYL5, RRP1B, ITGB1, DDX17, RPL12, CDK1, NADK2, TMT1A, ACP2, LSM6, ALDH1B1, NSUN2, RRAD, PIP4K2A, OGT, TXN, RPL38, ATP1B3, NBN, WDR26, ITPRIP, ASAH1, TMX1, POGLUT1, DOK1, LMNA, SOD2, PLD3, DDX21, HEXB, IL4I1, ELOB, CD40, BLVRA, SACM1L, HNRNPU, SCCPDH, DGKZ, MMS19, CYCS, MYDGF, CBX5, TBL2, GNS, HNRNPA3, ANXA1, SDHA, ADAR, SNRNP70, AK4, PKM, DENND3, NT5E, CRTAP, CARD9, STX4, ACSL1, B3GAT3, BAG3, GAMT, NCKAP1L, PSMG1

Column: 41467_2025_60084_MOESM9_ESM.xlsx-proteomics-Unnamed_1
Genes (2286): COQ9, GLRX3, TRAP1, PRKRA, ITCH, TRIM28, CNPY2, GANAB, RAE1, SOAT1, MAK16, SRP14, VPS53, DOCK4, MON2, STING1, EVL, UTP4, NPC1, NOP16, PARVG, FMR1, FUS, NCBP2, FABP5, ACBD3, STMN2, CARF, CNPY3, TCF25, PPP6R1, GMDS, HABP2, PRAM1, MREG, GGH, VAC14, LIMA1, BCAT2, IL1A, MIS12, MTCH2, TBK1, ARPC4, LRCH1, TWF2, SYTL1, PCNT, NMT1, NUFIP2, CHMP7, CASP9, ELOA, SMAD2, TOP1, FEZ2, RIPK1, DYM, CSN2, SF3A3, RBM45, RBM42, WDR37, EYA3, STAG2, PRDX3, TNPO3, F13A1, LEMD2, RALB, TOX4, NRP2, PPP2R1A, UGDH, EFHD2, PTER, SCRIB, PHB2, SUGP2, SPTBN1, CLIC4, AMPD3, VDR, RBM19, PSMD4, PRC1, HLA-DPA1, WDR36, IPO9, NFYC, PSME2, ERO1A, RGS19, CPSF2, ACLY, RAB10, EXOC1, GRN, LARP7, SNRPD1, NCF4, THOC2, PFDN2, NFAT5, LDLR, FNTB, VPS4B, VPS29, VPS51, EYA1, PPM1G, CHP1, NAGPA, FAIM, CLINT1, PLEC, RTN4, RUFY1, DNM2, VTA1, KRR1, RNF31, HIP1, EXOC2, RBM34, DAPK1, SPAG7, G3BP1, SNX3, CSDE1, PREP, RAB32, CLU, CPSF6, RIPK3, IRF3, MIX23, DDX6, LSM2, BPHL, FRRS1, PFDN4, PARP4, ARHGAP45, RPA1, BPTF, WDR18, XRCC1, GMFB, RREB1, EBNA1BP2, PPIL4, ARMC1, RBM14, CCL3, BROX, UBXN6, VPS4A, BRAT1, MYO9B, STRAP, CUL4A, PSME3, CREG1, NCOR1, NR1H3, HYPK, MYO5A, BPNT1, PSMD8, UBE2K, MCM3AP, RCC1L, HMGN4, WDFY4, DOK2, PRDX4, RCN2, FPGT, VPS16, INTS10, NGLY1, ISOC1, DTX3L, PLOD3, MYL6, TRIM4, UACA, ACTB, MECR, SERPINA3, ACSL5, SMC3, AIP, ISOC2, LMNA, ENPP4, GBP2, UMPS, GAR1, DLD, ASPH, HDHD5, CUTC, GTF2I, CARM1, MYD88, BMP2K, CNOT9, COPS5, TWF1, OTUB1, TPT1, CNBP, SIN3A, RTCB, MRC2, GRSF1, NFU1, VPS45, MYO1F, DDX1, CDC42, CPNE6, PAK2, PLOD1, NCBP1, MED4, MED11, SERPINE1, PLCG2, KIF5B, EIF3L, NUDT3, MED17, IFIT5, UBR4, PWP1, ANXA4, DPP7, CSK, HINT1, TSN, TBXAS1, DDX23, POLR2G, PTGR3, BCAS3, KDM1A, UHRF1, NOLC1, CIZ1, DPP3, TRIR, SIN3B, CCAR1, RTRAF, EEFSEC, PEX26, HDAC1, EP400, UXS1, PIAS1, ATP5PO, AP3D1, HAT1, CAP1, TEX10, NR3C1, RCL1, JAK1, CAB39, TSC2, RAB2B, UBAC1, SLTM, PIMREG, GSTM4, SRP72, CBS, CUL4B, NMD3, REPS1, KAT8, TPP2, MYO1G, DEK, NSF, BLMH, MTPN, RNF20, HYOU1, PBDC1, GSTM1, SARDH, PTGES2, IREB2, MED24, UBL7, FER, BZW1, PBRM1, NTPCR, RBBP5, DNPH1, TBCD, DDX3X, SNRPD2, SACM1L, NEMF, HK3, PAIP2, NOM1, SLC31A2, GFM1, STAM2, ATP5PD, NOP10, RHOA, FYB1, GBF1, DDAH2, ERVMER34-1, SETX, SNX9, ABCF1, FMNL1, PRPS2, GGA2, TIGAR, RPTOR, EZH2, DHRS1, TOMM34, CBR3, WASF2, OPLAH, HVCN1, GRK6, AKT3, H2AZ2, BID, SENP8, CPSF3, HDGF, REL, AHCY, APOC3, WDR44, MFF, OSGEP, SNX30, FCSK, PSIP1, RBM47, POLR3C, AP3B1, ILKAP, EXOC4, WIPI2, BRCC3, RRAGD, PARK7, RPRD2, STX7, CAPZB, XRCC6, NSUN5, MDC1, ERAP1, BTD, HMGB1, NRDC, RIOX1, UFC1, FXR1, CPNE1, TXNL1, IFIH1, ADNP, ISCU, GLOD4, DHX9, LRMDA, FNBP4, SELENOO, UBR2, PCM1, EGR2, INTS5, CALR, DCTN4, RIC8A, BDH2, G3BP2, MANBA, NONO, LDHA, MAFF, STRN4, HMOX1, UBA1, RP2, PNPO, GLIPR2, PPP6R3, HNRNPR, TIA1, CBX1, IL18, TXLNA, GFPT1, MCM5, TAF12, NFKB2, PGAM1, LDLRAP1, CUL1, NT5C, ERBIN, SAMD1, SCPEP1, RAB5B, FES, RGS10, NRBP1, MOB4, SAR1B, NVL, ATP6V0A1, AGFG1, HNRNPD, MRGBP, FHOD1, BLVRB, FRYL, IL1B, ROCK2, NELFA, RBM26, VPS25, BAG1, ACTN1, MAP4, NLRC4, RNASE3, NFS1, MTF1, ACOT1, ORM1, BRD4, STX18, PPP1R12A, RFC2, NAF1, PYM1, MED12, S100A6, UBE2N, PQBP1, PAF1, NEK7, SULT1A1, P3H1, CDC73, EIF3G, TXNRD1, RPS19BP1, NFIC, UCHL3, LSM8, HGS, XPC, LARP1, NFYA, TMOD3, NDRG2, HGH1, TIMM9, TRAPPC14, SETD3, PHPT1, PARP9, MDN1, CASP8, ARMC8, MGLL, ETV6, LIMS1, AP1G1, UBQLN2, NPC2, SRXN1, CSF1, DNPEP, REEP5, PCBP1, PNPT1, PDS5A, E2F4, AP2S1, VPS35, PIR, SNX6, G6PD, NDRG3, GBP5, DDX21, NCOA1, CTBP1, GMPR2, DOCK8, MED20, MSH6, NUDT5, HSD17B10, NOP58, MICU2, CAND1, RNPS1, OGFR, POTEF, NBAS, TYRP1, NFKBIZ, SRRT, ZNFX1, TSTD1, POLR2B, COG5, RXRA, VPS41, OSTF1, CYB5A, RIDA, ROGDI, IPO4, RRP1, NRBF2, STAT6, ADK, UFL1, TUSC2, TRMT1L, CNDP2, IKZF1, HDAC2, FLNA, RAB2A, TBCK, IWS1, BIRC6, PURA, SPAST, HPS5, PELO, LTN1, RBM28, OSBP, ZHX3, ACOT9, PLCH1, TBCB, USF1, IFIT2, AOAH, HSPA9, PUM3, RUNX1, TBL2, SP100, DHX58, OASL, TPRG1L, GNA12, DHX16, CD300LF, FIS1, JUNB, RAB9A, IKBKG, ILF2, NFKB1, KYNU, UBR5, MCM4, LASP1, PTX3, SCLY, GRWD1, APOE, OCRL, MTM1, SNRPA, RRP8, IRF8, CCS, MOB1A, ELMO2, ACE, AHSG, RBM6, VAMP7, PDIA3, BCAT1, UBE4B, ARL6IP5, GET4, CDV3, WDR7, CD180, VTI1B, DPP9, NPLOC4, IFI30, UEVLD, ECPAS, CTIF, FUBP1, DDX10, PPIG, MAT2B, PYURF, APOA2, WNK1, SSU72, GGA1, OLA1, RAB5A, EIF3K, KTN1, POLR3A, IFIT1, YPEL5, PDCD5, HAUS8, ESRRA, BRD7, PPM1B, AP2A1, GAS7, TRA2B, GMEB2, DPY30, IMPA2, CLPP, RCC2, TKT, UBE2A, MYDGF, CBX5, FNTA, STX4, SPAG1, VAT1, BCAS2, OGT, GOSR2, CASP1, TRIP10, VTI1A, CHD4, PCCB, DDX20, CEBPZ, TDRD7, VPS11, RAN, TPR, OAS3, LDAH, RPE, PYGL, WDR75, PSMD7, TSC1, CERS6, PSME4, RAP2C, FERMT3, NOP2, THTPA, ABR, SPC24, IAH1, RBMS1, PAIP1, ERCC4, VRK1, TP53RK, ABHD4, HCFC1, GALE, HARS1, COG7, TRPV2, HMGA1, GRB2, ATF2, TNF, CELF2, ESYT2, VAPA, COASY, CPSF7, BAZ1A, POGZ, GAA, PREX1, CREB1, PNKP, RAB7A, EHD4, PMPCB, ACTG1, LTV1, TMED7, AVEN, ADA2, CTBP2, EWSR1, RIN3, PECAM1, TYK2, EEA1, RAP1A, LIMK1, SLK, COXFA4L3, SYNE1, TNIK, MED8, MRE11, NEURL1, UNK, LAGE3, UFM1, MORC3, PMVK, WDR3, EIF3E, PFDN6, DOCK7, SNX17, LCP2, ESYT1, RPA2, MED23, MMAB, UBA5, PRDX1, LMNB1, CDK14, ZWINT, UBR3, NOSIP, MAP2, KIF2A, DUS3L, DOK1, ARPC3, TIMM10, LMAN2, SRP54, MANF, RRS1, GLRX2, CPNE8, HDDC3, INTS12, HCK, COG6, LSM7, MYOF, DENR, HADHB, TRAF1, NSUN2, WDR91, SF3B1, BNIP2, EMD, FKBP5, STAG1, FAS, CDK9, ERCC2, ACSL3, PARVB, SYF2, TERF2, CUL5, TFRC, RFC5, PEPD, RPAP1, HEBP1, AP1S1, PPIL2, NUP43, IL16, IDI1, SCYL2, VDAC1, RAB5C, RBM7, SNW1, HACL2, EDF1, DOCK2, THYN1, ARL1, CD63, IFT27, SPECC1, RHEB, APOBR, SGTA, SLIRP, EP300, COX17, H2AX, CUX1, FGD4, EIF3B, MCM3, GOPC, LMNB2, FADD, CHAF1A, CHD1L, EIF3H, SNX12, WDFY1, TEC, NIT1, BECN1, SREK1, TAOK3, NAGA, AGL, AP2A2, TXNRD2, RSF1, HSBP1, YLPM1, HACD3, PPP1CA, NUCB1, KIF15, YIPF1, UBA3, ERH, BAG6, CUTA, SAR1A, ELMO1, RAB35, GPAT3, NDRG1, TRMT6, TMA16, CD109, WDR5, TSPO, PPIL1, ADD1, SRP19, EXOC5, ARFGEF2, SEPHS2, SUPT5H, APMAP, PHF10, RBP2, SERPINA1, RGS11, RDH11, PRKDC, NIT2, HLA-A, GLMP, SECISBP2L, ATM, CBL, SCP2, KYAT3, ASH2L, GALM, MGMT, ACAD9, PRPF3, PPP4R2, STK26, RNF13, UBE2Z, AP2B1, SRSF9, CHD8, COPA, GSK3A, VNN1, TAPBP, PSMD6, VWA8, WIPF1, IRGQ, EIF2D, UTP20, ARNT, ATG7, ERAP2, PPBP, TASOR, SNX29, CUL3, SYNRG, CXXC1, EFL1, TRIP12, VCL, PCNP, UBR7, AP1S2, ACOX1, IDH3G, RWDD4, SPIN1, HMOX2, PPIE, DDX54, NUP37, YIPF3, WAC, ECI1, KIFAP3, STMN1, COG2, EIF3C, DCP1A, DHX38, VPS52, RBM33, NOL6, MACF1, CNOT2, WAS, THOP1, PDCD6, TFB2M, CD44, PEF1, ING4, A1BG, ATF6B, FRMD8, MBNL1, SKIC8, PHB1, ANXA11, ANLN, SASH3, COPE, RBPJ, PLCD1, IGF2R, COPS8, HLA-C, KDM6A, HINT2, TOR1A, NIPBL, IMP4, TACO1, BASP1, STK10, ANXA7, NCBP3, NOP9, FKBP4, FOXK1, NME1, RAB21, SKAP2, ALDH5A1, GGA3, INTS9, FDX1, GCN1, HNRNPL, MTA2, ADRM1, CLK3, ARPC5, SSBP1, BAZ1B, WDFY3, TFG, NUP50, STIM1, LHPP, PGPEP1, ENSA, H1-0, UBE3A, FDPS, PSMG1, WBP2, NOP53, EIF3F, DHRS7, MPI, ATG4B, RALY, GNB1, CHCHD4, FUBP3, WDR1, LRWD1, ALCAM, NAMPT, WBP11, MYL1, RAB6A, CWC27, CLIP1, COA4, COPG2, SAFB, ALDOC, SRSF5, ZEB2, BCL7C, CRCP, DHX8, ALDH18A1, RRAGC, THOC3, LDHB, PABPC1, CDC42BPB, SSRP1, DUT, NAAA, THOC5, RBM25, TSR1, RO60, DTX2, RPN2, ISYNA1, CERT1, CNOT3, FKBP3, ISY1, ZFR, GAK, ITSN2, SRPRA, STOM, PRR12, RTF2, COG4, XRN1, NOL9, COPS7A, VAV1, HADHA, MED14, NUP93, TPP1, LRCH4, HEBP2, MECP2, COQ5, PRPF19, BUB3, GMIP, SF3B6, RMP64, RAP1B, SGTB, AIMP2, PHF3, RXRB, NUP58, FAF2, VPS36, HMGB3, CCNK, PPIB, NCEH1, SVIL, COG8, LEO1, ACSF3, FAF1, QDPR, ORC3, DCK, MCM7, CRK, TFCP2, DHX37, EEF1D, RRP12, MED15, AIDA, RPP38, NQO1, PRRC1, MMP14, GLRX5, U2SURP, SND1, PPIH, RRM1, ATG9A, NAA10, C6orf58, NAA15, GYS1, P4HB, CPEB4, POLR3H, BZW2, RBBP7, RHOC, BTF3, AIFM1, CD2AP, OTUD4, STX3, TOP2A, SYNJ1, TGFB1, RGPD4, URB2, LY86, HOMEZ, UBE2I, GPSM3, KHNYN, TKFC, ZFPL1, DDX42, RAB4A, TPK1, ARSB, AHSA1, RGCC, ALDOA, UBE3C, PRMT1, VPS8, GPKOW, DMXL1, LSG1, H1-10, MIPEP, PDE12, LGMN, MCCC2, EXOC3, SET, GSK3B, DECR1, BACC1, HLA-DPB1, TMED9, PURB, VAMP8, RAB1A, XPO5, SUPT6H, PPP1CB, ARFGEF1, AP3M1, CDC5L, DIDO1, RAB18, HCLS1, AGAP3, CCDC88A, UPF2, PPM1F, RBM8A, POLR2J, HLA-DMA, NUDT21, WAPL, CRTAP, IST1, TFEB, BMS1, STX11, RBM3, STK24, RENBP, FLNC, SNX18, ACTN4, MED1, VAPB, GPHN, CELF1, MEF2C, GSTM3, SPAG9, MYCBP, SAE1, CLIC1, PCBP2, MNDA, DGKZ, AKAP1, TFDP1, ALYREF, AMPD2, POLR3F, FAHD1, ATP6V1D, FLNB, DKC1, LIMD2, MAX, DDX60, COPS6, ARSA, TEX2, TPM4, EEF1G, AIMP1, ASCC3, WDR26, IDS, LYRM7, OPTN, AZGP1, ITPK1, PLCL2, PPCS, PSMF1, HERC4, KCMF1, SRCAP, FYTTD1, LACC1, DHFR, HINT3, CALM3, TIPRL, POLR1C, CSN3, CNN2, COTL1, PPID, THOC6, FAM3C, UBA7, PPDPF, NCF1, BOLA2, CPSF1, ECH1, CLMN, NOL11, SMC1A, NBN, SCFD2, TNPO1, GGCT, MSRA, CMC4, ARF5, C2CD5, CIAO2A, TAF4, PABPN1, HSDL2, PARP12, SHFL, ELF1, TIMM44, LAMP1, PRTN3, CUL2, DCTN2, TRA2A, SPART, RIC1, CDC40, MED25, PUM2, NXF1, NAA25, CHTOP, ASAH1, COMT, MX1, MCEE, WDR12, CDC37, DSN1, RAB43, FXR2, CTDP1, LACTB, SMC4, CWF19L1, RAB4B, SEC13, ANXA5, RINT1, FBXO6, SNF8, SCOC, PUF60, MEMO1, COIL, KMT2B, GRHPR, STX6, UBE4A, ACOT7, RBM27, LUZP1, U2AF2, DDX24, GSTP1, NOC3L, BTK, SNX2, HMGCL, JMJD6, PCNA, TMED5, DCPH1, RIGI, PPWD1, BAX, SNRPD3, GATB, PLCB3, MSH3, GATM, SF3B4, NFRKB, RWDD1, PADI2, NOL10, TGM2, TACC1, NEK9, DHX29, STAT3, HLA-DRB5, EIF1B, MAZ, SMPD1, TBL3, SPI1, PNISR, BCCIP, TADA3, TPMT, SYNC, DCTN6, PCIF1, EXOC7, HPS6, ZBTB2, VPS39, FKBP2, ADH5, HLA-DRB3, INF2, MAP1S, TOR3A, NASP, RRAGA, ABCD2, RAC2, PA2G4, API5, GPX1, ACAP1, DLG4, NADK, SCFD1, DOK3, FBLN5, PEX19, ARL3, RBM22, RDH13, ABHD5, ACAP2, NEDD8, CSE1L, TOM1, RHOG, LSM1, PGAM5, CTCF, POLR2D, EPN1, CALU, CLN5, USP9X, NUBP1, SGK3, CHUK, PTGR2, GPNMB, RCN1, RBM5, UPF1, UBAP1, AP5Z1, COA6, RPP30, SUMO1, SMAP2, XPOT, TRRAP, BIN2, PHF14, CCRL2, NAIP, HDAC6, SARNP, RPL14, SURF4, AHCTF1, RPP14, MCTS1, PLRG1, MATR3, TOR1B, BMP15, COX5B, GCSH, NSL1, PLIN3, ETNK1, PPME1, POLR2C, NCKAP1, YIPF2, ALDH2, UIMC1, SMAP1, MTREX, SNTB1, PAFAH1B1, PABPC4, NAT10, SON, TAF5L, HDAC3, RAB6C, SPRY4, UCK2, EIF3J, IVNS1ABP, MADD, TCEA1, CSNK2B, SNX8, LCMT1, GALC, SDHA, COPG1, MICU1, DCUN1D1, NFKBIE, GNPTAB, DOCK5, TRADD, CHID1, HNRNPU, ICAM1, SMARCB1, CHIT1, CD9, WDR45B, CPT2, AKAP9, POP1, EHMT2, BAG5, SP1, IRF5, PSMD5, TTI1, GIT1, CETN2, STAT2, ASAP1, VAMP3, VPS18, PI4KB, RB1, RPP40, UBA6, RAC1, ACOT2, LDHD, INTS7, EXD2, ERP29, PPIL3, HAUS1, MRM1, GET3, STX10, XPO1, GOSR1, KPNB1, CIAO1, CBX3, TPRKB, UBE2M, COX5A, ARCN1, YIPF5, PCID2, RIOX2, FBXL8, NUDT9, CPT1C, ACSF2, NCOA4, MIEN1, CASP4, CYRIB, EIF3M, EIF3D, PHGDH, PTBP3, RBM39, GSTZ1, ACSL1, FTO, PTGR1, ZC3H4, MTAP, NRF1, DDI2, LARP4, BRK1, LSM3, VEZF1, SAP18, RPAP3, DDX5, GRIN1, TTYH3, EEF1B2, MYH14, SRPK2, RBX1, RBM4, ISG15, HNRNPF, PLCB2, RSU1, SIRPA, MSH2, GMFG, SF3A2, HNRNPK, MYLK, ODR4, ACADM, PSMD3, TENT2, PDIA4, ERCC3, IVD, PALLD, XRCC5, UBE2O, WDR11, ATRX, EHD1, AIF1, ATG3, CSTF2, NOP56, P4HA1, LSM5, MBD2, IFIT3, PATL1, OVCA2, OARD1, HAGH, RBM10, SCAF8, GID8, BUD31, EIF2A, UCHL1, C1D, DCTN5, THOC1, PDS5B, CRYL1, TLN1, TTF2, RAB14, IL6, PEA15, RBM15, DDX55, P4HTM, KDM1B, EVI2B, SF3B5, EEF2, CRTC3, PTBP1, CBX4, EIF3I, SRRM1, AP1G2, SERPINB2, EDC3, CWC22, TAF15, FYCO1, HUWE1, RALA, NUBP2, TMA7, GLTP, NSDHL, TAF6L, PMM2, POLR3B, KDM3B, GON7, ING5, CAPG, SYK, UBXN1, BOP1, DNM1L, AP2M1, FCHO2, SUMF1, SLC25A6, PTPA, COG1, PEBP1, RASAL2, STX8, ABCE1, IPO7, THOC7, STAM, OPA1, CASP7, ABI3, GNL3, NCS1, GSKIP, DRG2, RPF2, NF1, SUMO2, XPO7, APLP2, CCNC, CIC, IMPA1, RAB13, SKP1, RAB8A, DMAP1, PIN4, COG3, RFC3, PARN, FBXO7, VSIG4, CPSF4, PXK, MAGOHB, STBD1, SDSL, PPP4C, SLC26A3, EIF1, CIRBP, PPIP5K2, HNRNPC, KHSRP, LAT2, VPS50, DNMT1, ACACA, PRPF31, N4BP1, NGDN, LRP10, PSMD9, PML, RTN3, HNRNPM, SRP68, FLI1, MESD, RAD50, NEDD1, NISCH, C1QBP, ABCF2, DHRS9, BCL7B, NUP54, NUP88, FXN, AGTRAP, GIT2, FSCN1, HSPB1, ELOB, PTMS, ZZEF1, CORO7, CSTF3, CDK12, LAMP2, ANXA6, ATP7A, DERA, SIAE, SQOR, CLIC2, COPB1, MYH9, MYO1C, HK2, ABI1, NENF, MTMR9, TPM3, PIK3R2, PGP, SRRM2, BEX3, SHOC2, SRSF1, UTP3, NELFB, YIF1B, CROCC, MMP9, STAU1, AP1B1, RRP1B, ACY1, MIF, COPZ1, MTDH, TLE3, BICD2, GTF2B, PARP1, AFF4, ARL8B, PRDX6, FGR, SMPDL3A, POTEI, ASCC2, OGA, RAB7B, TF, PTMA, MOV10, VPS28, CNPY4, GALK1, DMXL2, ACYP1, ABCD3, GMPPA, NOC2L, SRSF6, EEF1A1, WDR81, ETFA, TAP1, CDK1, CHMP5, XRN2, HNMT, FLII, ERP44, BAZ2A, LBR, ETHE1, CDK7, NUCB2, KIFC1, ZYX, GSDME, ARAP1, RFC1, APEX1, FNBP1, LSM12, DIP2B, PBLD, INO80, FKBP8, CEP43, MYO1E, XAB2, SFPQ, LSP1, SVBP, SIPA1, MCMBP, HPF1, PWP2, TAF9, PANK4, SNX27, CARD9, MRTO4, CCDC6, FDX2, DOCK1, DIP2C, FIG4, BPNT2, DDX46, LRP1, PSMD1, EXOC6, BANF1, TBCE, NAGK, STK4, TBCA, STRN, PRCC, DDX3Y, HBS1L, MAPK3, APOL2, RAB3D, GLYR1, TIMM13, TMED8, SHC1, EPB41, DFFA, SS18, HTT, CTSG, EIPR1, CRLF3, PIN1, POLDIP3, NUMA1, NUP85, CD82, RRBP1, AKAP8, DDX52, CRKL, ARAP3, OAS2, NUCKS1, ADAR, CCT6A, PPM1A, PPP1R3A, HOOK3, ZMYM3, GUF1, ARF6, DDX27, ELOF1, RAB31, IRF9, SRSF3, ARF3, CPNE3, SCYL1, DCTN1, TIMP1, CTR9, MLKL, INHBA, CCN6, FBXW11, SF3B2, SYAP1, TMF1, HM13, PDXK, SNX5, TMX1, SRC, ARF4, SART3, GPC6, MCM6, EXOC8, STAT1, S100P, GPRIN3, IKBKE, CSRP1, RFC4, DCXR, HIBCH, UTRN, PGM2, PLD3, AZI2, EDC4, HEXB, FRG1, ACSS2, ZW10, HIRA, RBM17, GCHFR, IDH3A, FIBP, STIP1, BSDC1, NHP2, HLA-B, TSNAX, GNS, CSTF1, UBTF, DCPS, BRAP, TUFM, NIP7, NACC1, KIF23, UTP18, NME2, TOP2B, WIZ, WDR77, WDR33, RNF25, AQR, TSFM, CDYL, MZT2B, PDPR, PTPRE, DIS3, FBLL1, RFX5, TES, EPS15, USO1, RABL6, ARRB1, KLHL6, CHERP, DHX15, CASP3, ATP6V0C, SRSF4, TAF8, SKIC2, GSTK1, UTS2, PRDX2, RTN1, STX12, FEN1, CEBPB, ATE1, PCBP3, LSM6, ARRB2, SRSF7, RNF14, GSTO1, EMG1, PLAUR, PGAP6, TNPO2, DDB1, CYCS, APOD, PGM3, RBBP9, RBM12, CD68, DDX49, DCTN3, CZIB, RBBP4, HEY1, DHX30, BAG4, PPARG, ALG1, IDH3B, MMAA, NPM3, MFAP1, HMGN1, NQO2, DDX47, ARPC2, TAF5, GNAI2, ANXA1, PPP5C, HMGN2, SMC2, TEFM, NPM1, GNAI3, NR2C1, TRIM21, CTSA, HK1, ANXA2, PRDX5, PDCD11, MCCC1, STX5, LPXN, IPO8, MTMR1, CNOT1, SUN2, PSPC1, PTPRJ, ZMAT2, INPP5D, UCHL5, XPO4, PDIA6, ELOC, ABCF3, LSM4, MED21, SKIC3, DCAF1, KAT7, AP5B1, NUP62, ACTC1, RPIA, TPD52L2, LYAR, SUMF2, NOC4L, NUTF2, TTC1, RAB1B, POLR2L, YKT6, DR1, BCAP31, CDK13, DBNL, GCC2, PLEK, IGBP1, NUDC, NCF2, TIMM8B, DDX17, FABP4, GCH1, OAT, MATK, MAVS, PUDP, GMPPB, NELFE, HTRA2, ARAF, AGO1, BIN1, COA7, PELP1, KLC1, KIAA1217, PI4KA, RAP2B, CCAR2, CBR1, BRD8, SPG21, PPIF, SF3B3, UBXN4, ILF3, PDE3B, ATP6AP2, RBMX, INTS8, IPO11, FOXJ2, ACADS, MT-CYB, ACSL4, NUP98, REEP3, UQCRC1, RFX1, KCTD5, GSPT2, VBP1, KIFBP, ACAA1, INPPL1, ORC4, CD81, SMNDC1, GPX4, CYLD, MYADM, PFDN5, CDC23, PYGM, CKAP5, ACAT1, ADPRS, ZFTRAF1, DOHH, OXSR1, TIAL1, MRS2, RIF1, XTBD1, ASPG, WDR82, ITPA, CD14, PGM1, TAF1L, PHF2, GSX1, NCOA5, DGKA, PPT1, ROCK1, TANK, ARF1, MED22, RAD21, DAB2, HDHD2, TAF10, PLIN2, NMI, RPN1, IDUA, ZMPSTE24, PGK1, MVP, UFD1, IPO5, ITGAM, SBDS, CDC27, UQCRC2, DDB2, CLPX, PYGB, HLA-DRB4, HDHD3, HEXA, GCDH, AP1M1, NAB2, DHX36, PPP4R1, CXCL8, MTOR, LPP, ILK, SELENOH, CAAP1, KLF13, RASA2, NFYB, PKN1, MCM2, UPP1, GCC1, CCM2, CLPB, ERI3, OAS1, POLR2A, PTCD3, SMAD4, ATP6V1F, CPVL, TMED2, HMGB2, NCKAP1L, RACK1, DDX31, ETFB, GBP1, RGP1, KAT2B, SGF29, TAF6, VASP, QKI, SRSF2, FGD3, HERC1, RCOR1, RAP1GDS1, COPS7B, AATF, RAB34, ATOX1, DDX50, SYMPK, HPRT1, APEH, GALNS, LZIC, MMS19, PHF5A, SLFN5, RNF40, AP3S1, NUMB, WDR43, CLYBL, SMU1, ZNF24, DRG1, PSME1, ZMYM4, MMRN1, PSMD2, CHMP6, AAK1, RRP7A, MTMR6, EIF3A, ELAVL1, STRBP, PCF11, CDK19, COPS4, RCC1, BAG3, SF3A1, RTCA, DHRS4, CPNE2, SCAF4, DDX41, RMDN3, CWC15, COPB2, SAFB2, SNX1, PALM2AKAP2, PPIA, LYN, ZC3HC1, DDX18, APOBEC3H, MRC1
